Paper: PMC6791843
Source: Rummagene, which extracts columns of genes from supplementary tables. Genes are given as human symbols even where the study used another organism, and not in the table's order.

Column: 41598_2019_51094_MOESM12_ESM.xlsx-Sheet1-Unnamed_1
Caption: Tizioto et al.18 study (BRSV challenged and control bronchial lymph node samples) (Supplementary Table **S12**)  Supplementary Table S12
Genes (285): GPC2 DHX58 MX2 JAZF1 MBOAT2 H2AC6 IL1RN SCIMP ISG20 MZB1 SPR CTHRC1 P4HB NDUFAF2 ANXA1 BHLHA15 AFF2 DPEP3 ADAMTS1 CNN1 CLEC4F SLC19A3 ZBTB32 XAF1 CKAP4 SORD ACTA2 GBP4 CCL19 HPCAL4 SERPINH1 PALM3 CMPK2 SFRP2 SDC3 CPZ PRDX4 ACKR1 PTPRQ TNFSF13B SLC7A8 TIMP1 RSAD2 LGR6 IFITM3 PADI2 BCL2L15 ANXA2 SLCO4A1 ADAMTS5 ASGR2 RNASE1 CSTB ISLR S100A11 NUPR1 MX1 NHP2 STAG3 MT2A HES4 CDKN2A LAG3 PSMB5 ZBP1 GZMA NMUR1 SELENOM SDF2L1 IFI6 EMILIN1 FABP3 HERC6 PTPRZ1 RTKN2 C6 GFPT2 MALL SIRPB1 IFIT1 CCR10 DPEP2 PTX3 COL1A2 ALOX15 DRAM1 HPDL LRATD1 IL6 LRG1 UNC79 TFEC ACTG2 TF MANF EMG1 UCK2 RGS13 MCRIP2 MYBPH CPNE7 TXNDC17 TOR2A CHAC1 FBP2 OSM CROCC2 FBLN1 ENTPD2 CARD14 HSPA1A IGLL1 ELFN2 SERPINF1 FAM216B PLA2G5 LRRC4 ARL5C C1QTNF6 CLDN11 MT-ND5 ABHD11 ARPP21 CCL17 SLC6A15 SLC13A5 CCL22 RASAL1 PYCR1 TRMT61A DKK1 OAS2 IFI44 HSPA6 PDIA4 TSPEAR MADCAM1 SPCS3 MT-ND1 MASP1 FKBP4 GMPPB SPTB SMAD7 WIPI1 OLR1 CTSL CLEC6A PHB1 FRMD3 GPNMB CLEC4E SOWAHB SLC9B2 SLC35G2 VCAN PTPRO DDOST IFIT5 MYBL1 GPR146 RGS9 XBP1 GFRA2 ARID3A JCHAIN ADORA3 MFAP4 PAX9 UPP1 IFIT2 P2RY6 CHI3L1 MT1A GZMB ATP8B4 GCSAM SLC16A7 USP18 AIRE RAPGEF5 NEFL IFIT3 PTGES2 HR IL18BP TM6SF2 CCL8 ATP5MC1 HSPE1 FGF23 MCHR1 FGFR2 CCR3 PGLYRP1 APOD BATF2 HEBP2 FMOD A2M IFI44L KEL NPY ADAMTS4 SLC40A1 MYDGF SEC11C SYT17 FANCB TNFRSF8 TREX1 IFI27 LOXL4 AGMAT PI16 NHSL3 CLDN3 EIF2AK2 ANK1 COL4A5 MISP HK3 ACKR2 ALPL ISG15 CCR4 COL4A1 ATP6V0D2 COL13A1 FIBIN BPI CRELD2 SDC1 TUBB3 CLEC10A UBE2S FST SOD2 SOCS3 GRB14 SDS AICDA IRF7 YDJC SRGAP3 TNFRSF6B MIX23 DCTPP1 MYO7B VTN ESM1 ZNF593 UBA7 RIGI TNFRSF13B COL1A1 HSD11B1 DMP1 BCL7A SLC1A5 CNTN1 SELP DUSP5 GP2 BAG2 PKLR C2 TDRD9 NPHS1 THEM6 CFB HERC5 ZNF385B GALNT15 SIGLEC10 ASPHD2 CPA4 IFIH1 TOMM40 HMGB3 TKTL1 RTP4 SCN4B QPCT CALHM6

Column: 41598_2019_51094_MOESM13_ESM.xlsx-Sheet1-Unnamed_3
Caption: (Pcorrected <0.05) among the DEG in common between the two data sets (Supplementary Table **S13**)  Supplementary Table S13
Genes (281): IFI6 C6 FBP2 C1QTNF6 S100A11 XAF1 MYBPH MT-ND5 P4HB BCL7A CPZ COL1A1 CSTB OLR1 GFPT2 ABHD11 HMGB3 VCAN SLC7A8 CPNE7 ANK1 TIMP1 SORD FST GPR146 MBOAT2 BATF2 CNN1 CCL17 SLC1A5 DUSP5 FMOD IFITM3 SPR TXNDC17 LOXL4 TM6SF2 JAZF1 ZBP1 THEM6 MX2 ADAMTS4 PTPRO UNC79 MYO7B P2RY6 GPC2 NDUFAF2 EMILIN1 LGR6 RIGI MZB1 BAG2 ARPP21 ZNF385B CHI3L1 DPEP3 HSPE1 GBP4 ZNF593 CARD14 PI16 SDF2L1 CTHRC1 NMUR1 AFF2 ADAMTS1 UCK2 C2 MADCAM1 HERC6 SLC9B2 TDRD9 OAS2 SRGAP3 ISLR CLEC4E TUBB3 GFRA2 PTX3 ALPL CLEC4F HSPA1A IRF7 WIPI1 PAX9 HPCAL4 GMPPB SMAD7 MANF GRB14 PTGES2 ENTPD2 DCTPP1 PTPRZ1 MCHR1 SLC13A5 CHAC1 OSM ISG15 HPDL SDC3 RGS9 SERPINH1 HMCN2 SCIMP PLA2G5 ELFN2 ARL5C ACKR1 MIX23 SIGLEC10 SLC19A3 COL13A1 SOWAHB QPCT FAM216B ACKR2 COL4A1 SFRP2 DRAM1 GALNT15 SEC11C PYCR1 EMG1 TRMT61A RGS13 LRG1 CLEC6A SOCS3 PGLYRP1 UBA7 ALOX15 PTPRQ RNASE1 CLEC10A CCR3 CTSL IFIT1 GP2 TBXT CLDN11 BHLHA15 GZMB LRRC4 MYBL1 UPP1 MX1 HR RTP4 CLDN3 IFIH1 ANXA1 ACTG2 TKTL1 MFAP4 ESM1 MISP MT1A DHX58 XBP1 ADAMTS5 NPHS1 APOD HK3 AIRE SCN4B TNFRSF13B USP18 FIBIN GPNMB IFIT5 SPTB RAPGEF5 DKK1 DDOST GZMA GCSAM FGF23 FANCB FRMD3 MALL ATP8B4 FABP3 KEL MYDGF NHSL3 DPEP2 CCL22 ASGR2 HEBP2 PKLR SDC1 TREX1 HERC5 TSPEAR HSD11B1 PDIA4 FKBP4 COL4A5 SPCS3 ZBTB32 CALHM6 ASPHD2 ATP6V0D2 MASP1 PADI2 CKAP4 SERPINF1 CPA4 YDJC PRDX4 LRATD1 IL6 NPY H2AC6 SLC35G2 ANXA2 IL1RN DMP1 A2M COL1A2 VTN CFB BCL2L15 ADORA3 UBE2S IFIT2 CMPK2 SLC6A15 AGMAT IFIT3 HES4 TNFRSF8 ARID3A RASAL1 ISG20 SLC16A7 RSAD2 TOR2A IFI44L NEFL TF IL18BP MCRIP2 SELENOM TNFRSF6B AICDA SELP ACTA2 IFI44 SIRPB1 NUPR1 RTKN2 LAG3 CDKN2A PHB1 PALM3 NHP2 MT-ND1 SDS TOMM40 CCR4 EIF2AK2 SYT17 ATP5MC1 CCR10 FGFR2 TFEC CNTN1 CCL8 STAG3 JCHAIN CCL19 CRELD2 PSMB5 CROCC2 BPI SLC40A1 SLCO4A1 FBLN1

Column: 41598_2019_51094_MOESM9_ESM.xlsx-Sheet0-Experimental_challenge_with_bovine_respiratory_syncytial_virus_in_dairy_calves_bronchial_lymph_node_transcriptome_response
Caption: up-stream regulators that were predicted by IPA to be activated (Z-score ≥2) (Supplementary Table **S9**)  Supplementary Table S9
Genes (1060): NCOR1 CASP1 NKX2-3 ADAM10 HLA-DRB1 KITLG SBDS NR1H4 HOXC13 IHH MAPK3 COL4A3 RAF1 NR1H3 SCARB1 RIPK2 ZYG11A CORT RARRES2 SCGB1A1 NDP TREX1 FAM3B HLA-DPA1 KY KRT17 INHBB CD28 MYCN CXCR2 CHADL TF E2F4 IRF1 PHF8 TAC1 CREB3L2 IL11 TNFSF13B SAA1 MTPN SRC SRD5A1 USP37 SPTLC2 SPARC PRKG1 ERN1 MLX MAP3K8 IL9 CREB3 HMGA1 MBD2 ANGPT2 ISG15 NDUFA13 RXRB CD14 SOAT1 WNT5A CPA3 BMP7 P2RY2 STAT5A MUC5AC PRDM1 NCR3 GNRH1 TIGIT IL17A FGFR2 ESR1 IL10 MDM4 HRH3 RNF216 GFPT1 IFNG MLST8 LITAF SHC1 MYRF MOGAT1 CFD TSC22D3 RELA TNFSF14 FABP4 IKZF3 IL18 FKBP4 SYK IFNW1 CSF3 SERPINF1 JUNB TGFB1 FANCC SGPP2 DHX58 NR1H2 DNMT1 YY1 UBN1 CGAS NRIP1 RABL6 RDH8 SIN3B LYN TFF2 ELF4 CD40 ITGA1 STAT3 IAPP TNFSF11 MET RAC1 MAP3K1 CCR2 FOXO1 MAPK8 SEC16B MYO5A DMAP1 TAF4 PPP1R15A KCNE3 ZBTB48 SLC16A1 MIF E2F3 BCL3 LTA KDM8 SASH1 RORA HDAC2 KDM4C DCN HLA-B CKS2 PRNP DBH PSEN1 IL1B NRTN NFIX TAL1 ZFP36 FYN CEBPA MMP13 INSIG1 RPS6KB1 NOTCH1 CREB3L1 MED6 CD244 FAS TCF4 TSC2 MBP PPT1 UBA7 MAPT IFNA5 PI3 TRHR CTF1 RLN1 HSPA5 MED28 NEU3 NCOA2 IL27 TFF1 ESR2 SMAD7 EDNRA KDELR1 GDF2 TFRC LCN2 MSC PPARD STAT2 HSF1 CLEC4G WNT3A EPAS1 SPIB ITIH5 NACA TRG BAX EDN2 ITGB3 NFATC2 PDK2 EIF4E TLR7 DSG2 TREM1 IFNAR2 SMAD4 IRF8 PTGES PML TRAF2 PTF1A HMOX1 SLC2A12 IL6 PDIA6 TOX2 IRF3 TCF3 PGR HBEGF ASCL2 NRAS IGF1R MYL11 TRAF3 USE1 IFNB1 ENTPD5 IRF2 RELB CARD9 IFNGR1 CBX4 POU5F1 IL21 TMBIM6 CCND1 FOXO4 CKS1B HOXA10 NCF1 NBEAL2 NOS2 FOXL2 ATP2B2 GNA15 GLIS2 CDC23 SOCS1 MSN CCN5 MAP3K13 GABPB2 MEF2C RNASE2 GIMAP1-GIMAP5 MAVS CDK6 SMARCE1 ZAP70 LRAT SAMSN1 TGFBR2 TARBP2 ITGB5 SP100 SUMO3 PRC1 PPM1L TLR4 RAC2 CD44 POMC HLA-G DSP MRTFA C5AR1 SLC17A7 ABCD1 BMP15 PDGFB SAC3D1 RB1 CAT E2F8 DEPTOR CR1 MYH11 CFTR TNFRSF1B S100A8 STAT4 ARID5A VAV3 IFNE LONP1 MKX IL2RA CRHR1 GRIP1 LIPE ICOS CCR6 SRF HDAC6 IL22 MRPS18B OTX2 FABP5 ACTL6A ERN2 HOXD3 POU2AF1 PEX19 EPHB4 SIRT3 NFYC HIF1A CD36 MOS LDB1 JUN DOCK8 EGR2 NFKBIA PRMT5 PDCD1 TFAP2C TRPC4AP CTLA4 GADD45G KRT14 PAF1 SKI TFAP4 SNCA NFIL3 BTK TICAM1 IRF9 BIRC5 SMAD1 NCR1 ABCB4 ACOX1 CDK4 LCK STAT6 IL17D JAK2 MARK2 STUB1 PIM2 ITK EHF SH3RF1 HMGB1 SPRY4 CSF2 OCLN BACH2 ATG5 SERPINE2 IRF5 ECSIT SLC7A8 PARP1 PTK2 IGFBP7 ADIPOQ TIA1 FFAR1 IL17RA DPP4 F2 IFIH1 BMP6 LRPPRC MAPKAPK3 VDR GRID2 IL10RB CXCL12 ITGB2 TGFBR1 RPL23A AGER GTF2I PLAAT4 SOD1 FOXO3 MYB TRAP1 OPRM1 CREBBP SNAI1 SOX11 CD80 TOX3 RDH10 TASP1 PDE4B PRKCA NTN1 CCL2 NEK7 INHA NFYB CCND3 HDAC3 HRAS MSR1 NKX2-1 CARM1 CISD1 SMOC2 FOXA2 E2F7 DHX9 BCL2 CYRIB BCL2L1 THRB ATG7 FCGR2A DUSP16 FOXP3 MAPK14 VGLL3 ORMDL3 LEF1 SMARCA4 IL18RAP S1PR2 EFNA4 MYD88 GAPDH ADA EFNA5 CRTAM NTNG2 VRK2 MAP2K1 LBP IL22RA2 DDIT3 RNASE1 FOXM1 MAP3K7 CXCL3 IL33 IFNA7 MRGPRX2 DCAF1 NFE2L2 DPAGT1 MED14 CD40LG HELLS IFNLR1 DICER1 E2F1 USP18 SND1 PF4 ADCYAP1 KLF2 TIRAP PIK3R2 GATA1 SEL1L SIN3A PDLIM2 MRC1 CDKN1A CSF1 IFNA6 NR1D2 CCDC134 HTT RNASEH2A ACACA TCL1A SIGLEC9 IKBKE PPARGC1A TNFRSF13B ABCB7 KLF4 PRKRA NUPR1 DNAJC3 ERBB3 SREBF1 IL1RN SPN TBL1XR1 TNFRSF1A F2RL1 EGFR E2F6 SRSF1 SKP1 RNF40 ICAM1 PPP2CA SLAMF1 SLC30A9 HLX FNDC5 MSX2 CCL3 IFNA21 MTOR SYVN1 OPRD1 CHEK1 IL1A IL37 DMP1 TLR8 CREB1 IL3 IL12A RBL1 EDEM1 SERPINA1 AMHR2 IKBKG CCL5 SMARCB1 ACSL3 STK11 CDCA7L H2BC21 SDC2 SMARCC2 PTGS2 PPRC1 MAP2K3 IL27RA IFIT1 ADRA1A DNAJA4 IL5 ZBED6 ATF4 PTH ETV4 HMGN5 RETNLB GPD1 FADD COMMD1 IL7R STK35 ID1 MBD1 EBI3 KIF1B STK40 SLC16A2 SFRP1 YBX1 ARID2 SP1 HLA-DPB1 DDX5 SHOX AIRE SOD2 MITF ATF6 S100A6 PARP9 SAFB BDNF FOXP1 PPARA NOC3L EDN1 CEBPB GNL2 CCL3L3 EP300 SYTL4 AREG LEPR HSF2 URI1 COLQ HNF1A C3AR1 IFNK VTCN1 IGF2BP1 EIF2S1 TGFB3 CTNNB1 SOX8 BMP2 MMP1 ZBTB7B PPIF CDKN2A IFNA16 CIRBP RALBP1 RIGI CD86 HDAC1 CDK5 IFNA4 PRMT7 ADORA2A TP53 WNT5B IFNL2 AKT1 SLC13A1 CARMIL2 TPP2 TP63 APOE KLF6 FST MDM2 ANP32A TRAF3IP2 JAG2 SRSF2 ATF2 SMAD3 KNG1 ATIC BRD4 CTBP1 AHRR SPI1 IRAK4 DNASE2 CAMP CD2 EBF1 KMT2E BUB1B JAK3 VCAN NFKB1 LILRB4 EIF2AK2 IL4 NKX3-1 THBS4 EIF2AK4 IFI16 BCL6 CDK12 NR4A2 INSR EOMES LAIR1 ID3 IGF1 SATB1 FZD8 PTPN2 SUZ12 FANCD2 BRD2 RAP1B TNFRSF8 MKNK2 NR3C1 FHL2 SLC6A1 RRP1B APOBEC1 ATP7B ATP8A2 RET HAS2 CHUK ALB RXRA C3 BRCA1 SMARCA2 HYAL1 TFDP1 MAP2K6 MYBL2 DDB1 COL10A1 IL12B GAD2 CNTF PRR13 CUL1 SFTPA2 BSCL2 NLRP3 ADIPOR1 MYOD1 HOXC6 CUL4B ULBP1 ITGAV TBX21 IL4I1 THEM4 CCL19 PIK3CD JUND SELENOS SF1 RASSF1 ARHGAP21 TGM2 RBL2 TNFSF12 JAG1 RNASEL LMNA NOD2 HSP90B1 NFYA SLCO1C1 PPARG ETS1 CSHL1 RXFP1 DNAJC15 CD226 TNK1 PRKAA1 PTGR2 PCDH11Y SFTPA1 EGR1 RGS10 DUSP1 TAB1 CIP2A CXCR3 PPP1R3A CCL11 MED1 WIF1 HGF CD47 CCN1 PNPLA8 TBK1 CD38 AQP1 SLC15A4 GLI2 CACNA1C RBM5 EFNA1 PRKD1 NCR2 CALHM6 NOX5 DRAP1 RARA FOS CLDN7 GPER1 TET2 YWHAZ C1QBP OSM LIN28A RPS6KB2 CDK2 CCND2 ZNF202 TNF IFNA10 REST HMOX2 STAT1 IL1R1 RBX1 ZYG11B CLEC11A PHF21A CETP NAALADL2 SRA1 HFE PTGER2 ATF3 SOCS3 GSTA4 JAK1 S100A9 LAMP1 RARB IL24 EFNA3 IFNA8 CYP27B1 TLR3 LECT2 UCP2 CHKA SP3 SST FBXO11 SH2D1B PIM1 MAPK1 TPSD1 CTSO FBXO32 TRIP12 PTH1R FZR1 GHRHR PROCR HNRNPA2B1 ZNF384 SEMA7A REL RCC1 DNMT3B CD27 GDF5 CD46 PTGDR ZBTB16 PDGFC UCP1 IKBKB HDAC4 TNFSF10 WNT1 MAPK9 ABL1 IRF4 DNAJA1 FGF19 SOX4 CDK1 TRIM24 PTGER4 AGT IL12RB1 AURKAIP1 SLC25A13 LGALS3 TLR9 EP400 NCOA3 IL31 FGF8 CFI ITGB1 EFNA2 PBRM1 ADAMTS12 PIK3CG RIPPLY3 NTRK2 ITSN2 ALYREF FZD9 BCKDK TWIST1 CLEC2A TNFRSF13C USP47 IFNAR1 IFNL1 KAT2B CLEC4M ZNF217 CXCR6 NAPB ANXA1 KIT PLG CD96 FEV SMAD2 WFS1 TERT HJURP EREG E2F2 PYCARD FBXW7 TGFB2 XBP1 PIM3 CLOCK GRM5 SIRT1 GFUS CNOT7 SET IFNL3 PRKAA2 BTN3A2 TRPS1 ID2 CD247 KDM5B IL2 WT1 IRF7 NR4A1 HNF4A ACSL4 IFRD1 SCD TBX2 TRIM72 ERBB2 LIN9 IL6R RC3H2 VEGFA KCNK9 TNC UBE2L6 WAC IL7 KLRB1 LPL LEP ARNT EGR3 TRPV4 CBX8 NGF RCOR1 CST5 MRTFB SUCO ALDH2 ACTG1 AGPAT2 AIF1 PLAGL1 MECP2 SKIL LUC7L3 PTGIR CREB3L4 ABCA1 CASP8 SIGLEC7 LGR5 MAT1A ZBP1 MYC BNIP3L PLCG2 IL10RA PLP1 NEK6 CNR1 ATF6B IGFBP3 CISH PRL PCGF2 TICAM2 IFNL4 IL13 UXT PFKFB3 FCER1G NFKBIZ AEBP1 FOSL2 KDR CBX5 STAT5B BCOR MAPKAP1 IL15 BMP4 ZFP91 TCF7L2 ULBP2 IFNA2 SPHK1 FOXA1 PRKCD PGLYRP4 CEBPE AR LGR4 LRP6 SHH NEUROG1 TP73 TOR1A GPX1 ANG IFNA14 UCHL3 PPARGC1B DYRK1A PARK7 MST1R ACKR2 APP NFATC1 HIF1AN FOXC2 CCNE1 NRF1 PIWIL4 SPP1 ISL2 GDF9 APOC1 PADI2 CDK9 TNFSF13 UCHL1 RAP1A RNASEH2B CLDN6 PTEN SDF4 GNA13 LIF SLC4A7 MBTD1 AHR DMD KRAS ABCA4 STING1 PLA2G5 EZH2 LTBR TLR2 DNAJC5 CR1L HSPG2 HAS1 TDO2 ERVW-1 C5 EGF PIK3R1 SRI TSLP FGF2 IFNA17

Column: 41598_2019_51094_MOESM11_ESM.xlsx-Sheet1-Unnamed_3
Caption: terms, 1 over-represented CORUM term and 30 over-represented Reactome pathways (Pcorrected <0.05) (Supplementary Table **S11**)  Supplementary Table S11
Genes (851): AGRN B4GALT6 APOD CASP4 CCN6 WNT5A ZNF711 SIRPA C1QTNF6 CDH20 PTX3 CLEC4E COL4A1 PLEKHG1 TNFRSF11B HSPA1A EFEMP2 NIBAN1 PDPK1 RABAC1 GCLC CD14 EPM2AIP1 ADAMTS4 PDE7A EML5 LTBR SLC9A7 TIFAB SLC12A6 DYNLT1 AZGP1 LGALS9 CLEC11A TKTL1 ZBTB41 BCL2 THEM6 KBTBD11 C2 MISP CALML5 FBP2 ZNF395 LGALS3BP ZNF385B P2RY2 JAM3 MARF1 BAG3 DDIT3 BPI MAP3K6 TDRD9 PARM1 VSTM1 MT1E FKBP2 RAPGEF5 BCL11B CXCL3 ADAMTS17 DUSP5 PLOD1 LGR6 LNPEP CROCC2 SYT2 PGLYRP1 ALPL LGALSL SETD7 RIN1 FCER1G ANXA2 LOXL4 CNOT6L PTPRQ GCFC2 BCO1 DKKL1 FMNL2 CSF3R KLHL6 FAM168A ATP7A OAS2 ANKRD9 MBOAT2 IFI35 PIKFYVE LRG1 SMAD7 CLEC4F GPR146 YDJC SMIM5 ESM1 MEGF10 DDOST IL1B OSBPL3 HERC6 PI16 IFIT1 COX7A1 HS2ST1 GLIPR2 GREB1L EIF5A2 SEMA3D FOXS1 TNFRSF8 TTC16 MVP TMIGD3 MATN2 EIF4EBP1 TRIM31 ADORA3 JCHAIN PHPT1 KITLG AGO1 ENHO ZBTB26 CPNE3 CDHR1 FUT7 CAMTA1 ACVRL1 WIF1 ANGPTL1 KIF13A XAF1 LGALS1 ACKR1 FKBP4 TNFRSF13B RCN3 MPP7 MADCAM1 LY75 CHI3L1 CEP85L PLIN1 RGS9 SPTB HSPB2 SKIL TMEM150C EGR3 IGFBP6 MBTD1 ZAR1L CDHR5 ACOD1 PLOD2 RNASE1 SPEF2 HTRA3 MAP3K1 TREX1 DGKE LRATD1 USP18 MT-ND4L ALOX15 NR1D2 MSH5 UCK2 DKK1 PDGFD SERAC1 DRAM1 LRRC75A MEGF6 SLC40A1 FRMD3 MRPL27 VWA3B MT-ND1 UBA7 TAGLN SPR RASSF2 ANO6 CCR3 HMGB3 RRM2B ELFN2 GPBAR1 LRRC17 S100A14 SCIMP COL13A1 CAVIN3 SLC16A7 NUPR1 IL6ST S100A8 B3GALT5 GNAT2 NMUR1 PAX5 PSMB10 SNAI1 IER5L GGH GP2 MASP1 FBXO32 ACKR2 ABHD11 TMEM132B TMED3 BHLHA15 ABCA10 S100A9 GZMB PKLR SRGAP3 DCTPP1 MRGPRF ERO1B KIR2DS1 BATF2 KCNQ5 BCL2L15 EPB42 RSAD2 APH1B CNTN1 FANCB GPR137C TXNDC17 HSD11B1 ADAMTS12 PTGER1 ALDH3B2 NMI TFPI2 LRCH3 CCL22 AGMAT RAB27B MARCHF3 FAM76B CXCR2 SORD CXADR AKAP13 SLC1A5 TULP4 SNTB1 ATP8B4 COL1A1 GAS2L3 TSC1 NOL3 ZBTB25 FAM110D IL12B GPC2 PAN3 S100A12 SCUBE3 LSM7 PTPRO RASGRP1 TREM1 SLC7A8 WASHC4 KIF5C PTGES2 SGK2 ULBP3 SLC16A9 INO80D IGFBP7 ACTG2 EIF2AK2 ROR2 CTHRC1 COL1A2 SERPINB8 BLVRB FTL COXFA4L2 WNT10B PALM3 SERTAD1 MTMR12 SESN1 PFDN6 ARHGAP32 VSIG10 CCL20 CCDC13 PTPRZ1 RIGI MIER3 DMP1 RAB26 KLHL28 MYO7B MANF STK17B SMIM14 CFP ANG SMC1A KCNMB3 TDRD6 MSH4 AQP1 ASGR2 ANK1 DGKH FAM216B MAGIX ADAMTSL3 SLC4A8 ALDH6A1 PDPR RC3H2 LPP CCR10 FNIP1 RFX3 SIRPB1 LAMTOR2 SETBP1 NPNT DPEP2 S100A11 GZMA CERCAM CTSL USF3 ELOVL7 RGS13 LGR4 HOOK1 PDIA4 COL4A2 GFPT2 B4GALNT4 XBP1 BBX HECA HSPE1 JPH1 SCN3A GATAD2B HMCN2 TNFRSF12A IFIT2 EMILIN1 SLC13A5 AFF4 CMPK2 PPP1R12A GPNMB PRDX4 FGFR2 HP SPON2 AIRE THNSL1 HR PGM2L1 IL21 UBE2L6 ELAPOR2 SPSB4 INPP4B BGN IL7R NIN REC8 TMEM245 GPR174 NFATC2 SLC38A5 ANO3 IFIT5 SERPINF1 SOWAHB CREB3L1 TIMP2 CSTB HERC5 ANKRD6 UBE2S FAM3B CCL16 HES4 DSC3 KLRK1 OLR1 PAPPA ARID3A KLHL24 ZBED6 EPSTI1 ATP5MC1 MX1 SLC35G2 ITGB8 PLEKHA4 FHL3 TMEM176B ENTREP1 FKBP7 MT1A ADAMTS1 DLG1 ANGPTL4 BRWD1 ARRDC3 SV2B LY6E ISLR PROX1 TET3 UTRN S100A2 HK3 ENTPD2 ORAI2 MRPS11 NRCAM CCDC124 FOXN2 ATP11C CYBRD1 NUAK2 LRRC4 FABP3 COCH HHIPL1 BLTP3A KATNAL1 DLL4 CAP2 ZNF365 IL18BP SGTB ZC3H6 SHISA5 ZBTB38 LIMCH1 MIX23 FADD MFAP4 ZBP1 ADTRP ZBTB43 SERF1A CCNI2 ERP27 GPR107 MBNL3 CKAP4 FOXO3 P3H4 KLRG1 CA12 PERM1 SDC3 SLC5A7 ALCAM ZNF593 SLC6A15 WIPI1 TGM3 STAG3 MT-ND5 DMXL2 LOXL2 PLA2G5 SPARC GFRA2 SLC9B2 TGFBR1 PHIP SRPX2 ARPP21 IKZF2 MRPL33 GXYLT1 C2CD4A PEAK1 MIGA1 VTN UBTD1 COL4A5 FZD5 SLC24A1 SPCS3 CD93 ACTA2 ZMAT3 IFIH1 DHX58 MT-ND4 TIAM1 TMEM158 PITPNM2 SFRP2 EMILIN2 CLSTN3 PPP1R12B CYGB ZNF713 G2E3 RRAD RASA2 TNFRSF6B TMEM150B IFI44 SLC19A3 NHSL3 HSH2D PRRX2 KLRC1 CCDC136 KCNAB3 FZD2 PLAC9 CNN1 SNX30 CLDN3 CHAC1 MCHR1 PAG1 FREM2 MYSM1 MRPL17 GUCY1B1 XYLT1 SYCP2 SMC5 LRRK2 BICRAL BCL3 C6 CXCR1 MARCO UPP1 ADAMTS5 SPOPL CNKSR2 SULT6B1 HEBP2 LZTS1 FCAR JAZF1 CPZ FKBP11 IFI6 JOSD2 NPHS1 TARM1 MOB1B BATF MRPL36 DPEP3 ADGRG6 OSM CD300LB TMEM255B CCL2 CXCL6 SCN4B P4HB ART4 MBNL1 IFITM3 DACT3 TIMM10 NRIP1 ZFHX3 CD248 IMPG2 ITGAV SDS CHN2 FAM167A EEF1A2 PLAUR SLC16A5 COL3A1 ID1 PSMB5 RTKN2 BDP1 TINAGL1 PRDM10 RAB20 ZNF507 SLCO5A1 CCR4 CCL17 NFAT5 GRIP2 PRELP TMEM208 ZBTB32 CLEC12A CD163 GLRB SOCS3 NFATC4 CBL MYO1E SYT17 ELN NHP2 FST TGFBR3 ANKRD44 PADI2 SFRP4 HPDL FMOD TNFRSF11A GPR37 ATP5IF1 FOXO1 ANXA8 NFE2 MCRIP2 ISG15 MYDGF CALHM6 CLDN11 BAG2 LAG3 CD1A PCYOX1 SELENOM A2M NDUFAF2 CCBE1 SLC24A3 SERPINH1 ARHGAP5 VLDLR GBP4 FBLN1 CPA4 IL6 UHMK1 IRF7 ANXA1 PPEF2 MYBL1 LRRC25 GSDMA SELP PFKFB4 RIPOR3 RASAL1 IGFBP4 CLEC6A FIBIN PLEKHH3 GRB14 HLF PROM1 IFI44L MOK CPT1C TIMP1 PHF6 MYBPH ITGA8 IER3 FGF23 SIGLEC10 CCL8 TP53INP1 ARL5C REL QPCT DST TMEM176A CPD KRTCAP2 ATOX1 AICDA MAST4 CNPY2 METRNL ZSWIM5 RBP4 LPIN1 ASPHD2 MRPL24 SEC11C PAX9 VANGL2 ISG20 GMPPB PTGDS MMP19 CPNE7 SIL1 PHB1 ANKRD61 RBP1 SOX5 GCSAM MX2 FZD10 RNASE6 TEAD4 CFB SDR42E1 VCAN EXOC3L2 C1R CEP68 HLTF ADGRE3 TSPEAR SESN3 AFF2 WDR83OS USP6NL SLCO4A1 CCL19 TOR2A PHTF2 COL6A3 ZNF432 CLEC10A BACH2 H2AC6 DPM3 ITPKA MSX1 PGAP1 SCHIP1 RUNX1T1 CHD9 CRELD2 ABHD1 FCGR1A ATP6V0D2 TOGARAM2 TMED8 TMPRSS9 SDF2L1 CTTNBP2 PARP10 PLEKHA2 CCL24 SORBS1 ZNF827 CREBRF UQCRQ DPT PSMF1 HECTD2 CRYGS MAFF ANKUB1 CLEC3B ZDHHC23 SYNM CARD14 MALL TF KMT2A PYCR1 P2RY6 GPX8 IL1RN AGO4 PRSS23 RTL6 UNC79 NUGGC H1-3 BACE2 CCND2 MZB1 TKTL2 NHSL1 TM4SF18 NUAK1 MYO6 TOMM40 EDN1 TTN LRRC8B MT-ND6 CDKN2A SLC6A6 FCRL6 COX7C ZNF683 NAV2 PROCR EMG1 BCL7A ZNFX1 IFIT3 HPCAL4 KEL HYPK TM6SF2 ECM1 TRMT61A NEFL PDXK IFITM2 SLC44A1 PUM2 GPX3 TMEM258 TCN1 NPY RMND5A ABLIM1 ATRX WFDC3 NR3C1 PLAC8 TNNI2 GALNT15 PRICKLE2 SP4 MKX SDC1 TBXT SDC4 SVOP MRPL40 AK1 TFEC HSPB1 TENM1 CARS1 TUBB3 NFAM1 EEIG2 RTP4

Column: 41598_2019_51094_MOESM10_ESM.xlsx-Sheet1-Unnamed_6
Caption: Tizioto et al.18 were differentially expressed between BRSV challenged and control calves (Supplementary Table **S10**)  Supplementary Table S10
Genes (852): CCL20 CNPY2 AGRN GATAD2B SYCP2 KATNAL1 RGS13 FMOD ACTA2 CREB3L1 SNTB1 SETBP1 DGKH S100A14 SEMA3D TOMM40 ALOX15 BICRAL DKK1 PRICKLE2 TNNI2 SCHIP1 ZNF713 NHP2 BCL7A SMC5 TMEM208 TMED8 RABAC1 GXYLT1 SLC16A5 SGK2 PTPRQ HERC6 ZBP1 IFI44L MARCO TDRD9 PDE7A WNT5A EMILIN1 VANGL2 PLOD2 CBL ADAMTS17 VSTM1 PFKFB4 SLC13A5 SLC38A5 CTTNBP2 KIF13A EPSTI1 MRPS11 SESN1 CDKN2A CXCL3 LAMTOR2 IMPG2 ZNFX1 SERPINH1 CCL24 CCDC124 TMEM150B KMT2A CKAP4 FGF23 MATN2 SLC4A8 GGH SDF2L1 VLDLR TTN IL7R CPT1C CHAC1 COL4A2 SNAI1 THNSL1 CLEC11A ANO6 TIMP1 GZMB BDP1 HSPB1 CHI3L1 CEBPD LGALS1 SIRPB1 MT-ND4 PHTF2 EFEMP2 CSTB GPX8 PHF6 PUM2 THEM6 JPH1 CD163 IFI44 AZGP1 CD93 HECA UHMK1 HES4 RBP1 MRPL27 STAG3 ALDH3B2 VWA3B NFATC4 MYO1E LSM7 S100A8 ZNF827 RCN3 GP2 CCL8 SLC35G2 RRM2B SESN3 MSH4 RASSF2 FAM168A ELFN2 DDOST TXNDC17 CCL22 NPY AGO1 EGR3 TMEM258 LCOR SELENOM RRAD ZNF507 ROR2 VTN GSDMA VSIG10 ELOVL7 A2M CNOT6L ARHGAP5 CEP85L BATF2 SLC7A8 PHB1 HSD11B1 IER3 ACKR1 IGFBP7 RMND5A CCDC136 SLC9B2 HPCAL4 PLAC9 PYCR1 TMEM255B LRRK2 TNFRSF12A CCL19 NUAK2 COCH UQCRQ NUPR1 LGALS3BP HERC5 PLAUR SMIM5 KLHL28 PDXK C6 KIR2DS1 CLEC10A GPR107 NFATC2 ISLR BATF MBNL1 SLC44A1 LY75 PTPRZ1 PTX3 GFPT2 SIL1 LRRC75A SPEF2 SLC16A7 CHN2 EPM2AIP1 IFI27 TNFRSF11A TARM1 CEP68 DCTPP1 ARPP21 ZNF385B MZB1 FOXO3 FOXO1 PLEKHA2 MYO6 FCGR1A EML5 IL18BP SYNM PAG1 ENTREP1 ITGB8 COL3A1 ZNF432 NEFL CCND2 TKTL1 CPNE3 ABHD11 HYPK MTMR12 ENHO ORAI2 ERO1B BLTP3A JAZF1 ARID3A TRIM31 RBP4 FANCB ZSWIM5 ANXA8L1 H2AC6 IFITM3 HR ANKRD44 SCIMP FMNL2 ATP5MC1 TSPEAR SNX30 ATP7A PCYOX1 ARHGAP32 SDS WFDC3 EMILIN2 MBOAT2 SMIM14 MT-ND5 SLC5A7 S100A9 LGALS9 NPHS1 LRRC17 RFX3 PEAK1 USF3 CLEC12A ANKUB1 MAFF HLF FCER1G ZNF395 UPP1 SORD UCK2 FAM167A SLC1A5 CDH20 ZBTB32 ASPHD2 MADCAM1 GREB1L RIGI GUCY1B1 CROCC2 SETD7 PROM1 TIMM10 DUSP5 ARRDC3 SHISA5 GMPPB BGN IL6 LOXL2 MIX23 AICDA MASP1 LNPEP PTPRO PSMF1 KLHL24 CXCL5 MT-ND6 SOD2 SLC40A1 CLDN11 NHSL3 SDR42E1 ADORA3 TGFBR3 NIN TMEM176B ZBTB41 RNASE6 SLC24A1 TSC1 VCAN MIER3 ZFHX3 PADI2 P2RY6 APH1B CASP4 EIF4EBP1 CCL16 CHD9 SELP BCL11B PITPNM2 NUAK1 EPB42 PHPT1 TOGARAM2 INO80D AGO4 NDUFAF2 ANKRD6 UBTD1 MIGA1 MT-ND1 COL4A1 GPBAR1 EIF5A2 SERPINF1 ADAMTS1 ID1 ADAMTSL3 CD14 ATP11C CCR3 FOXN2 GCSAM RAPGEF5 NR1D2 MAST4 TDRD6 FAM216B ATRX IL6ST TTC16 PGLYRP1 LZTS1 USP6NL TMEM158 ALPL MEGF6 REC8 TINAGL1 PKLR WIF1 PAX9 ZDHHC23 MPP7 COL1A1 SYT2 CLSTN3 RAB26 CXADR SPON2 SRPX2 FNIP1 SIRPA C1QTNF6 PI16 LTBR MYBPH GCLC KBTBD11 GLIPR2 IFIT1 ABCA10 TMPRSS9 NMI RTP4 KLRG1 CTSL NFE2 PRSS23 MBTD1 SLC16A9 RASAL1 WIPI1 JCHAIN MANF PSMB5 BCL2 NIBAN1 UBE2L6 B4GALT6 CCNI2 WNT10B CYBRD1 YDJC ZNF593 LRRC4 HSPB2 SPSB4 PDIA4 PHIP DLG1 EXOC3L2 FREM2 CLEC4E HTRA3 TFEC BAG3 HSPA6 S100A11 MSX1 ACTG2 SDC3 PDPR GCFC2 HSPE1 FAM3B PARM1 CREBRF COXFA4L2 ADGRE3 ANO3 REL SFRP2 CLEC4F HSPA1A PERM1 IFI35 HHIPL1 PRRX2 TP53INP1 RUNX1T1 CLDN3 C2 ANKRD61 UBE2S DKKL1 TMED3 MOB1B ANGPTL4 ATP8B4 KCNAB3 ANGPTL1 NRCAM CA12 KRTCAP2 ALDH6A1 COX7A1 ZNF365 CCN6 MT2A BHLHA15 PRELP MARF1 IFIH1 GALNT15 GPR146 MRPL17 FABP3 CCBE1 CMPK2 QPCT EEF1A2 BBX RAB27B MBNL3 CALML5 MSH5 MT-ND4L PFDN6 RASA2 SOWAHB CXCR2 CLEC3B CCL2 AGMAT B4GALNT4 FCRL6 ACVRL1 PPP1R12A FHL3 NAV2 EMG1 MOK PROCR AIRE MEGF10 TNFRSF8 FBLN1 GZMA ZBTB26 SYT17 FCAR CNN1 RIN1 TMIGD3 ADTRP TF TNFSF13B TIFAB PGAP1 ANXA1 SFRP4 GPR137C RTL6 FGFR2 NHSL1 RGS9 STK17B DACT3 MAGIX ADAMTS4 AFF2 CCDC13 PAN3 EDN1 KITLG PTGDS CARS1 CPZ PAX5 TFPI2 PSMB10 OLR1 BCO1 SV2B MYDGF COL1A2 P3H4 CALHM6 DGKE COL6A3 SLC19A3 G2E3 ATOX1 TCN1 CTHRC1 NPNT PLEKHG1 TEAD4 TIMP2 TM4SF18 RTKN2 FOXS1 IFITM2 ZBTB43 MVP CPNE7 CNTN1 TM6SF2 NRIP1 ABLIM1 SLCO4A1 CLEC6A HMGB3 HK3 EEIG2 KLHL6 GRIP2 SOCS3 ITPKA TULP4 IL1RN ZBTB25 GBP4 PDPN RIPOR3 TAGLN SPOPL SLC6A6 PAPPA IFIT5 GNAT2 TOR2A KIF5C ADAMTS12 ISG15 FRMD3 GPX3 XYLT1 DRAM1 SPTB APOD MCRIP2 BACE2 HSH2D HOOK1 CYGB ULBP3 ISG20 IER5L AFF4 IFIT3 LGR4 B3GALT5 PLEKHH3 PLAC8 RC3H2 COL4A5 CPD JAM3 FCN1 CAMTA1 CD300LB ZNF711 PLEKHA4 PARP10 GLRB AQP1 CCR4 LRATD1 DPM3 MAP3K1 ZAR1L LRRC8B TUBB3 ZBTB38 IGFBP6 ZBED6 CERCAM ENTPD2 ADAMTS5 LY6E PROX1 ZC3H6 BCL3 FKBP2 DLL4 ABHD1 ASGR2 INPP4B C2CD4B IRF7 ATP5IF1 DDIT3 FBXO32 PRDX4 TMEM245 LAG3 CDHR5 SLCO5A1 SPARC GPC2 SPR PLIN1 UNC79 ANKRD9 SPCS3 BAG2 MRPL40 CRYGS SERAC1 HECTD2 S100A12 ERP27 HP SIGLEC10 FZD2 TMEM132B NFAT5 ELN ANG ANK1 DPT KLRK1 TRMT61A MX1 MYBL1 MMP19 PRDM10 SLC12A6 KCNQ5 SERF1A EIF2AK2 MYSM1 FST SMC1A SCUBE3 XAF1 GRB14 LPIN1 SLC24A3 MX2 MT1A WASHC4 DPEP2 PLA2G5 SMAD7 IKZF2 MAP3K6 ECM1 NR3C1 TMEM150C H1-3 SVOP NUGGC SKIL NOL3 RAB20 MISP WDR83OS SCN3A SULT6B1 OAS2 SORBS1 PALM3 IFI6 GFRA2 COL13A1 LIMCH1 ZNF683 OSM PLOD1 PDGFD SGTB HPDL ADGRG6 PTGES2 ALCAM IFIT2 TKTL2 IL21 CFP MRPL33 GPNMB NMUR1 RNASE1 TREM1 BPI GPR37 MFAP4 SDC4 CSF3R FZD10 SDC1 TET3 TGFBR1 AK1 FTL ELAPOR2 KCNMB3 FBP2 H2BC5 TNFRSF13B CAVIN3 ATP6V0D2 SEC11C OSBPL3 XBP1 FUT7 FKBP7 NFAM1 DST BCL2L15 IL12B TREX1 DSC3 TMEM176A P2RY2 TNFRSF6B ESM1 CRELD2 SERTAD1 FAM76B IGLL1 USP18 GPR174 ZMAT3 UTRN MRGPRF FADD METRNL TIAM1 RSAD2 TGM3 PTGER1 BLVRB MRPL24 PPEF2 SRGAP3 CD248 FZD5 ART4 CDHR1 DMP1 ACKR2 CCR10 LRG1 CAP2 LPP CARD14 LGR6 LOXL4 FKBP4 GAS2L3 CPA4 RASGRP1 IGFBP4 BRWD1 CFB HLTF FAM110D SLC6A15 P4HB CNKSR2 LRRC25 CXCR1 JOSD2 ITGA8 PDPK1 BACH2 IL1B SOX5 LRCH3 MT1E MKX TNFRSF11B FKBP11 TENM1 DPEP3 ITGAV LGALSL S100A2 DYNLT1 SCN4B SLC9A7 CCL17 MYO7B SP4 C1R ANXA2 ARL5C DHX58 KEL PGM2L1 ACOD1 PIKFYVE SERPINB8 DMXL2 MCHR1 HEBP2 UBA7 FIBIN MALL

Column: 41598_2019_51094_MOESM3_ESM.xlsx-Sheet1-Unnamed_1
Caption: < 0.1, fold change >2 between the BRSV challenged and control calves (Supplementary Table **S3**)  Supplementary Table S3
Genes (761): CCL8 RAPGEF5 DNAJB11 CD40LG ZDHHC21 KLHL33 VCAN RIMS3 DPEP2 NR3C2 FCRL3 CPAMD8 BRINP1 RGS4 DSC1 TFRC EPCAM SOX13 EXO1 ELL2 ANXA2 PLAC8 PLD5 SLC4A11 CACNA1E PKHD1 EFCAB12 VARS1 DGAT2 CLEC4F HS3ST3A1 PLBD1 MADCAM1 FST MCRIP2 RUMY1 TENT5C SFXN1 TGFA THBS1 COL1A1 CLDN1 HSPA6 COL4A1 SAMD11 FAIM2 MTHFD1L LARP1B IFIH1 RANBP1 SRGAP3 BPIFB4 TOR2A TMEM178A CFAP20DC USP18 GMPPB YARS1 HERC6 ISG15 WDR31 RAB6B RSAD2 TRHDE BAG2 DBNDD1 ATAD3A CSTB DDOST BTNL9 DHRS4 CTSL MEF2B PGLYRP1 ZIC2 BPI ZACN CRELD2 BCL6 RNF207 ASL SLC27A2 IFI6 FBLN1 SERPINF1 H2BC21 SLAMF8 LRRC59 CLEC1B GCNT4 MISP IFIT1 CPNE7 NPHS1 SKA1 CLUH REM1 ISM1 FRZB FBP2 TNFRSF13B SOD2 DHX58 MYOM1 KIRREL3 RPS4Y1 SEC11C TF PAX9 CLEC4A SDS GPR162 PTGES2 DSCAML1 MYBL1 PILRA DNAH11 HR HASPIN NOC4L SLC1A5 PSMC3IP GARNL3 DPEP3 AIRE NDUFAF2 PUSL1 ESR2 TDRD1 SPTB POLD4 TARS1 SYT7 CNN1 LCN2 AUNIP CNTN1 DTL RHEBL1 TREX1 PNPLA7 SLC16A10 EDEM3 ZAN JPH2 INSYN2A GRB14 ASIC3 MMS22L HK3 MFAP5 CPA5 SDC3 S100A11 SLC9B2 XBP1 GP2 CALR3 STIP1 ELFN2 DUSP26 RHBDL2 CHTF18 PALM3 LGR6 SIGLEC10 DRAM1 OLFM4 CDC6 DUSP5 TNFRSF6B LEPR ANXA1 TRMT61A GINS2 GRIK3 ADAMTS8 E2F7 CROCC2 PARPBP HS3ST3B1 FREM1 SNTA1 AICDA FANCB H2BC15 CDC20 JCHAIN MYBBP1A MRTO4 BCL7A HK2 CD8A HERC5 TMEM266 CHST1 FGF23 MAML3 KEL NUPR1 A2M FAM81A TFEC ATP5MC1 ADAMTS1 NMUR1 COL4A5 EDIL3 POLQ DEPDC1B ASPHD2 C1QBP C6 LAMB3 ACTA2 CXCL10 TBX21 MST1R DDN CGAS KCNN1 NRGN ANO4 HSD11B2 NLRC4 EMG1 TM4SF20 BAK1 STX1A CDKN2A SEC61A1 TVP23A ST8SIA2 NEFL H2AZ1 IFITM3 FBXO44 PVALB DRC1 HORMAD2 CAND2 CLEC4E CXCL11 IFI44 FBL SPON1 NIP7 PADI2 HMGB3 APOE MXRA8 P2RX1 MT3 IL18BP GINS4 SLC16A6 SFRP2 CDT1 TRIP13 SNAP25 C1QTNF6 PRDM6 ORC1 SLC2A9 ALOX15 TNFSF10 CPA4 C3 KLK7 RGS13 EMILIN1 LMAN1 JAZF1 SCIMP EPHB1 NHSL3 DESI1 CCL4 CISD1 P2RY6 OASL RIMBP2 FXYD7 APOO CCL17 PTPN4 LRG1 PPDPFL NAALADL1 TDRD9 BOLA3 H1-2 SDC1 PAK5 SLC22A3 RTKN2 ZBP1 TNFRSF8 NTN1 MT2A PPA1 SLC7A8 AURKA CCR4 MYH7B HPCA ACTG2 CMPK2 CCDC181 ESCO2 MPP2 TOMM40 VTN SCG2 ARL5C TUBB3 SORD NME2 CCDC183 EPHA1 LRRC3C UTP4 KIF12 GZMB THBS4 FAM216B CTH ATP6V0D2 BCAS1 LRFN1 CDC25C FABP4 CTXN3 FMOD SLC35B1 CACNA1G CA8 APOD CCL19 SOCS3 RET TIMM17A TRIM17 MRPL15 ZNF593 IFI27 IL17RE TEX12 CELA1 PSMB5 HYDIN RGS20 CPZ P4HB UBE2S GCSAM UBA7 AK2 ACKR2 CUX2 CCR10 OSM VIPR1 SKA3 IFIT3 DNER CCR3 FNDC3B STAG3 VNN1 C2 SLC16A7 COL4A6 LBP ENKUR CTHRC1 PTPRQ HSPE1 ADAMTSL2 MZB1 ISLR MUC13 MYMK CACNA1F PLEKHH1 HSPA1A GZMA CLEC6A GFRA2 CCNE1 MSANTD1 ATP8B4 FAM180A ALPL HIGD1A SLC34A3 MANF MT-ND5 ADORA3 STAC2 ANKRD37 IQSEC3 OAS2 RPP25 ADD2 LHX8 TKTL1 SURF2 KCNMA1 ZNF385B GFPT2 BPIFB3 ADAMTS4 SLC35G2 THBS2 POLE2 MYBPH GFRA3 CACYBP BCL2L15 MYO5B ATP2A1 PKLR SLC19A3 ELMOD1 EIF2AK2 PI16 HAS2 ESM1 STMN2 PRF1 CDK1 RGS9 FAM170B UNC13A BCO2 NOLC1 MAL CCKAR GPR75 CXCL9 UNC79 ACACB GBP4 LYAR SYT17 BHLHA15 PLA2G5 MELK UCHL3 OLR1 LAG3 SLC13A5 ACKR1 ANKRD22 DNA2 ADAMTS9 TNIP3 HSP90B1 KRTCAP3 RASAL1 ASGR2 CENPK IGLON5 MOG PROCA1 COA7 PTH1R MYRIP HSP90AA1 RAP1GAP2 PYCR1 SLC6A15 GALNT15 CARD14 SLC6A1 SYN2 DMP1 SLIT1 GLB1L3 QPCT NEIL1 RECQL4 CCNA2 PIF1 F2 SLC1A2 NAMPT POLR3G MMP7 AFF2 BRCA1 PTPRO CENPW MT1A IL6 ISG20 SLC40A1 ANK1 ABCC12 ENTPD1 TSPEAR ADAMTS5 H2AC6 GPC2 HPDL AGBL3 PTPRZ1 RHEX HSPD1 MDGA1 SH3TC2 MTURN ARPP21 STRA6 BATF2 SPDL1 PDK4 MX2 HEPACAM KMO TIMP1 ECEL1 ASB9 SRXN1 ATAD5 CCL22 CHAC1 CLIC3 LRRC4 SRM IFRD2 UCK2 CEMIP LIF MCM10 MYO7B CKAP4 SPCS3 GREM1 DCTPP1 PODXL2 TRAM2 SLC23A1 PAPLN SLC38A3 SRSF12 ARID3A MX1 SCN4A FKBP14 TPBG DUSP4 SMOX PTX3 INSRR LYPD1 VSTM2L CDH24 THEM6 CCDC86 GAL3ST4 PTGS2 ADIPOQ DDIT4L EIF4A1 SYPL2 NMUR2 DKK1 SDF2L1 CLEC10A SOWAHB COL17A1 HES4 LOXL4 SEC24D IFIT5 KLHL4 CHI3L1 MT-ND1 STEAP1 WIPI1 IL27 RORA SHMT2 CGN MED12L GPR146 MCHR1 ZBTB32 COL1A2 FNDC4 SLC16A1 HAPLN3 SLC6A12 GK FIBIN NTMT1 ALDH18A1 ELL3 PRDX4 TCP1 KIF2C MFAP4 COL13A1 EIF5A TK1 UPP1 MMP28 SIRPB1 IQCN KNTC1 CCT5 LMNB1 MYH14 CLCN1 RYR3 RDH5 C1QTNF9 NNAT SELENOI CDH4 IL12RB2 SEMA3C CFB AQP3 SLC7A5 NHP2 MYDGF FANCI MOV10L1 SPR HSPH1 ELAPOR1 GABRD MOXD1 MTFR2 XG IGLL1 XCL1 MALL CLDN3 TXNDC17 SELENOM CLDN11 CD1B KDELR3 TRPM8 MIX23 ACHE MBOAT2 MASTL RNASE1 LRRC71 NPM3 PLA2G4F HSD17B13 HSD11B1 RRM2 ELOVL6 NXPH2 AP3B2 FABP3 S1PR2 XAF1 RGN PALM2AKAP2 TXNDC5 SAMD9 RIC3 IFNG IL1RN KANK4 AQP9 CDC25A MAD2L1 PAMR1 SUSD4 CH25H BRI3BP MGAT4D RTP4 SERPINH1 WDR77 ANKRD23 TRMT9B WSCD1 RIGI EPHX4 CDH10 HSPA12A CKS2 RASL11B CALHM6 YDJC CYCS SLC39A14 TNFSF13B FGFR2 CCDC190 PPIF SELP FAM209A P2RY1 DLGAP3 SMIM24 HPCAL4 ARMH4 PRG3 HEBP2 DDO GALE IRF7 HSPA5 FKBP4 KRT35 IFI44L NPY GRID1 GPNMB DLGAP1 LDHA DTYMK PHB1 EPOP SYNDIG1L CYP1A1 VPREB3 ERCC6L FRMD3 TBX20 NALF1 MFSD2A ABHD11 PNPT1 IL17D SMAD7 BDKRB1 SCN4B TXN PDIA4 FAM131B TREM2 ENTPD2 FGF11 TM6SF2 PLP1 MASP1 SNCG IRF4 YPEL1 B3GNT7 CCNB1 GRIK4 MCM2 LRATD1 BYSL IFIT2 AGMAT ALPK3 SLCO4A1
